Paper: PMC12594341
Source: Rummagene, which extracts columns of genes from supplementary tables. Genes are given as human symbols even where the study used another organism, and not in the table's order.

Column: pone.0336015.s006.xlsx-ST1_overlaps_with_GSE188847-upregulated
Genes (140): PLCH1, ROCK1, CALCRL, SPON2, TMED3, KLHL14, MAP3K1, UBE4A, HTR2C, LARP7, PPP1R36, PDS5B, IQGAP1, PLIN2, NDN, CD93, ZFP36L2, PRKCH, ECHDC3, RPS15A, MRPS22, RHEBL1, ECI2, CD53, DLAT, RPSA, C1QB, BCAR3, ADAM17, MICU2, PSME2, ANAPC13, MPV17L, ZFAND4, DDX28, GSDMD, GLRA2, ZFHX4, RBM47, SURF2, SCG2, CD9, MFRP, SMAD1, ARHGEF39, NT5C3B, CASQ1, CCT4, TNFRSF1B, VPS36, NDUFB9, HMGN2, KLHL1, CREB5, KCNH8, FSTL5, LLGL1, PROCA1, ERLEC1, ALMS1, NPHS1, PLD5, USH1C, ATL3, EIF4G2, TMIE, SLC22A4, ITGB5, ARHGDIB, TIMCC, RIN3, NEXN, FGF1, VEGFC, COX20, CDR2, RPS27L, AIF1, LEO1, ADRB2, TMEM70, PCDH17, IL18, ISOC1, MMP14, FBXO7, SPATA6, GGACT, UBA7, RPL39, SMOC1, MCOLN1, GPX3, UNC13C, CLCN5, BST2, MCMDC2, RAB9B, ATP13A4, ASS1, SP110, CBR1, GDPD2, SDC2, NDUFB5, NAP1L5, EMC1, SPATA33, NDUFA12, TSPAN6, SPARC, RENBP, RPS20, RTP4, CTXN2, GIMAP5, XRCC4, NUDCD2, AKTIP, ACAA2, MOCS2, GLRA3, SLC31A2, TIMM22, DUS4L, ADHFE1, CFH, TOX3, DHX58, UPF3B, GADD45A, ANKRD54, SIM2, MTHFD2L, ALOX5AP, CD59, SCAF11, RGS5, TNFRSF1A, MRAP2

Column: pone.0336015.s006.xlsx-ST1_overlaps_with_GSE188847-downregulated
Genes (111): SPTBN2, NSF, PMM2, FOXK2, NR4A2, CHSY1, SSTR3, STYX, FKBP5, ARRDC2, MKLN1, RHBDF1, LRRC58, H6PD, GPD1, PSRC1, USP31, PIP5K1C, BRINP2, CDC37, APBA2, DKK3, CACNA1A, OLFM1, SYNE3, TSPAN5, PANX1, PPP1R13B, TMEM185A, SHANK1, MAP3K6, DNM1, NR4A3, TAGLN3, CBFA2T3, PPFIA3, KIF3B, CDK19, INTS5, ADAMTS3, CASP6, NPTXR, ACSL4, STAT3, MYOF, OPHN1, ST7L, SRSF7, RAB6B, MCU, NRGN, PSMD8, TRPV3, MCL1, BTG2, HAUS4, GTF2F1, SPATA2L, RNF112, ATP2A2, SMURF2, SLC9A1, HIVEP2, KCNS3, RNF32, AGAP2, BLVRA, TFCP2L1, ENC1, ARHGEF7, CDC42SE2, KCNJ6, SUPT7L, NEDD4L, BASP1, CFB, DDIT4, LSM14A, QRICH1, CELF5, FGGY, GORASP2, UBTF, PIN1, AGO4, ARF3, CAP2, POC5, ACTL6A, GATAD2B, GRIN2A, KCNAB2, CCK, PECAM1, TNPO3, TECPR1, PTGIS, PTPRS, NCS1, RASGRF2, SPTB, PHF23, FAM53B, DYRK2, ARK2C, CRTAC1, YY1, ARHGAP20, CCDC124, CLIP4, ETV5
